Source: Rummagene, which extracts columns of genes from supplementary tables. Genes are given as human symbols even where the study used another organism, and not in the table's order.

Genes (12): EPHB6, RPL13, GLUL, CST6, CMA1, PON3, PSAT1, CISH, CALHM6, DPP4, GSTO1, MMP25
Column: jgv-97-3400.nxml--Gene_symbol
Caption: and a cDNA as positive control were included in each PCR run. Primer sequences (**Table 1**)  Rhesus macaque gene symbols and names, reference IDs and primer sequencesCISHCMA1CST6DPP4EPHB6FAM26FLOC721572/GAL-201GLULGSTO1MMP25PON3PSAT1RPL13SLAMF8-201TNSF13B

Paper: PMC5203675
